Source: Rummagene, which extracts columns of genes from supplementary tables. Genes are given as human symbols even where the study used another organism, and not in the table's order.

Genes (16): ABL1 ALK ATR CAMKV EPHA1 EPHA10 IKBKB MAPK4 NEK11 NPR1 PHKA1 PHKA2 ROCK2 TGFBR2 TWF2 YES1
Column: JCMM-25-8187.nxml--Gene_symbol
Caption: index (SI) was calculated for each shRNA to define the sensitizing (lethality hit; SI >0.**2**)  Rescue hitsYES1EPHA1PHKA1CAMKVMAPK4PHKA2ABL1ATRTGFBR2TWF2IKBKBALKEPHA10NPR1NEK11ROCK2

Paper: PMC8419172
